Paper: PMC5149539
Source: Rummagene, which extracts columns of genes from supplementary tables. Genes are given as human symbols even where the study used another organism, and not in the table's order.

Column: fimmu-07-00580.nxml--Target
Caption: in the Fc region are being investigated in different clinical trial stages (see Table **2**)  Fc-engineered antibody candidates under clinical evaluationCD37CD123CD30CD19IgECD3METIL-6GITR
Genes (7): TNFRSF18 CD37 CD19 TNFRSF8 IL3RA MET IL6
